Paper: PMC11369033
Source: Rummagene, which extracts columns of genes from supplementary tables. Genes are given as human symbols even where the study used another organism, and not in the table's order.

Column: AME2-7-408-s001.xlsx-Sheet1-Gene_name
Genes (20): ATG5, ATG7, BCL2, CASP3, CASP8, CASP9, CCND1, CCNE1, CCNE2, CCNH, CDK2, CDK4, CDK7, CDKN1B, GAPDH, MAP1LC3A, MCL1, MYC, PCNA, STAR
